Source: Rummagene, which extracts columns of genes from supplementary tables. Genes are given as human symbols even where the study used another organism, and not in the table's order.

Genes (20): XCL2 EIF5A C1QBP IZUMO1R HSPE1 SRM LAD1 HSPD1 PA2G4 ID3 TNFRSF4 NPM1 MYC HSP90AB1 MIF NR4A1 NUCLEOLIN NFKBID FBL ITM2A
Column: 43018_2024_870_MOESM2_ESM.xlsx-Suppl_Table_2-Supplementary_Table_2_Gene_sets_derived_from_mouse_CD8_T_cell_reference_clusters_to_define_human_gene_signature_scores

Genes (20): SHMT2 HSP90AB1 MYBBP1A PA2G4 HSPE1 RPS19 EOMES FBL APEX1 ITM2A NME2 RPS2 RPL22L1 RPS20 PPP1R14B SRM METTL1 NPM1 C1QBP IMPDH2
Column: 43018_2024_870_MOESM2_ESM.xlsx-Suppl_Table_2-Unnamed_1

Genes (19): RPS5 RPS20 RPL22L1 LEF1 SMC6 RPL12 RPS29 RPL36A RPS28 GZMM ARL4C RPLP1 RPS27 RPL8 RPS24 G0S2 RPS3A SELL RPS8
Column: 43018_2024_870_MOESM2_ESM.xlsx-Suppl_Table_2-Unnamed_2

Genes (17): TDRP LEF1 S1PR1 SIDT1 LIMD2 KLF2 DGKA RFLNB TCF7 RGS10 ACP5 RGCC SELL SMC6 CCR7 DAPL1 ACTN1
Column: 43018_2024_870_MOESM2_ESM.xlsx-Suppl_Table_2-Unnamed_3

Genes (17): KLF3 CCR7 TDRP TXNIP LEF1 PPP1R15A RPL35A KLF2 IGFBP4 FOS RPS19 SELL ACTN1 DAPL1 TSC22D3 RFLNB JUN
Column: 43018_2024_870_MOESM2_ESM.xlsx-Suppl_Table_2-Unnamed_4

Genes (19): ASAP1 DAPL1 WNT10A TCF7 SLAMF6 ITGAE RFLNB ARHGAP45 SMPDL3A ID3 RGCC LIMD2 CHD3 ITGB1 CXCR3 POU2F2 CLEC2D MXD4 CD7
Column: 43018_2024_870_MOESM2_ESM.xlsx-Suppl_Table_2-Unnamed_5

Genes (14): IFI16 BST2 DAXX STAT1 GBP2 ISG15 RTP4 IFIT1B SLFN5 USP18 IRGM IRF7 IFIT3 ZBP1
Column: 43018_2024_870_MOESM2_ESM.xlsx-Suppl_Table_2-Unnamed_6

Genes (17): BST2 CD4 IFI16 RTP4 ISG20 USP18 IFI27L2 GBP2 STAT1 SLFN5 ISG15 IRF7 IFIT3 DAXX SAMHD1 IFIT1B ZBP1
Column: 43018_2024_870_MOESM2_ESM.xlsx-Suppl_Table_2-Unnamed_7

Genes (17): IFIT3 IFIT1B SLFN5 ZBP1 USP18 IFITM3 ISG20 CMPK2 RSAD2 PHF11 IFI27L2 IRF7 ISG15 GZMB MX1 SAMHD1 BST2
Column: 43018_2024_870_MOESM2_ESM.xlsx-Suppl_Table_2-Unnamed_8

Genes (20): VIM CRIP1 AHNAK CX3CR1 EMP3 S100A10 ITGB1 S100A6 GZMK S1PR5 CCL5 GZMA LGALS3 ITGA4 HOPX ZEB2 S100A4 CD48 CCR2 LGALS1
Column: 43018_2024_870_MOESM2_ESM.xlsx-Suppl_Table_2-Unnamed_9

Genes (18): RGS1 ICOS CCR2 BHLHE40 CCL5 TNFAIP3 IFNGR1 LGALS3 FASLG DUSP5 NR4A1 HOPX IFITM1 JUNB GZMK GPR183 KLRC1 ZFP36L2
Column: 43018_2024_870_MOESM2_ESM.xlsx-Suppl_Table_2-Unnamed_10

Genes (19): HIF1A LAG3 CCL3 NR4A1 DUSP4 NR4A2 CCL4 NRN1 NR4A3 IRF8 PDCD1 NRGN TNFRSF9 RGS16 XCL2 KLRC1 BHLHE40 IGFBP7 IFNG
Column: 43018_2024_870_MOESM2_ESM.xlsx-Suppl_Table_2-Unnamed_11

Genes (18): FCER1G ANXA2 GZMH PRF1 IL2RB PDCD1 CXCR6 FGL2 LAG3 LGALS3 IFITM1 S100A6 TIGIT GZMB NR4A2 TNFRSF9 SPP1 IRF8
Column: 43018_2024_870_MOESM2_ESM.xlsx-Suppl_Table_2-Unnamed_12

Genes (20): ENO3 LDHA DUT TPI1 LGALS1 IFITM2 TNFRSF9 GZMH NRGN SPP1 TXN PDCD1 IRF8 ANXA2 MCM6 S100A4 GZMB FCER1G PRF1 MCM3
Column: 43018_2024_870_MOESM2_ESM.xlsx-Suppl_Table_2-Unnamed_13

Genes (15): BIRC5 STMN1 MKI67 CCNA2 CKS1B TUBB PCLAF TOP2A UBE2C TUBA1B TK1 LMNB1 SMC2 RRM2 HMGB2
Column: 43018_2024_870_MOESM2_ESM.xlsx-Suppl_Table_2-Unnamed_14

Genes (20): SELENOH LY6E CCNB2 BIRC5 CDC20 IFITM2 SPP1 MKI67 GZMH PTTG1 ANXA2 HMGB2 CKS1B IFITM3 UBE2C HMGN2 CMTM7 NRGN LGALS1 CENPA
Column: 43018_2024_870_MOESM2_ESM.xlsx-Suppl_Table_2-Unnamed_15

Genes (17): CKS1B STMN1 PTTG1 PCLAF HMGN2 HMGB2 MKI67 LY6E CENPA BIRC5 VIM LGALS1 LMNB1 CCNB2 UBE2C CDC20 GZMA
Column: 43018_2024_870_MOESM2_ESM.xlsx-Suppl_Table_2-Unnamed_16

Genes (17): HMGB2 MCM7 MKI67 RRM2 PTMA PCLAF STMN1 LIG1 MCM4 LMNB1 MCM5 MCM6 MCM3 HELLS DUT TUBA1B TYMS
Column: 43018_2024_870_MOESM2_ESM.xlsx-Suppl_Table_2-Unnamed_17

Genes (19): ITGAV CXCR6 ATP2B4 CCR5 DENND4A IL18RAP CTLA4 LNPEP FASLG ICOS ARSB FGL2 AHNAK ITGAL PDCD1 CSF1 IFNGR1 TNFAIP3 HIF1A
Column: 43018_2024_870_MOESM2_ESM.xlsx-Suppl_Table_2-Unnamed_18

Genes (15): MT-CO1 MT-CYB MT-ATP8 MT-ND4 AHNAK IKZF2 CD4 MT-ND5 PTPRC ITGB1 SPTBN1 MT-ND2 MT-ND1 MACF1 KMT2A
Column: 43018_2024_870_MOESM2_ESM.xlsx-Suppl_Table_2-Unnamed_19

Paper: PMC11663793
